Paper: PMC5216772
Gene lists read by software from the paper's tables and supplementary files (Rummagene). Names were converted to human gene symbols, whatever the organism studied; row order is not kept.

Column: oncotarget-07-45937-s003.xlsx-Sheet1-Unnamed_1
Caption: these motifs, we constructed significantly dysregulated L-FFL sub-networks for each cancer type (Figure 2, **Supplementary Table S2**)
Genes (10): E2F1, EGR1, FOXM1, MEF2C, MYC, SP1, SPI1, TCF7L2, TF, ZEB1
